Gene lists read by software from the paper's tables and supplementary files (Rummagene). Names were converted to human gene symbols, whatever the organism studied; row order is not kept.

Genes (864): THPO, EIF2S1, HDAC3, GTF2H4, KDM1A, LCK, NFIB, WARS1, ITGB8, SMAD1, VCAN, TERT, TP53, NELFA, TFAP2A, LAMB1, ADAM9, ZIC1, ATM, HGF, FBXL5, TAF10, SPDEF, UCP1, PTGES, OSR2, ZNF665, NOTCH1, TBX21, ZNF100, SOX7, JAK2, TGFBR2, HRG, ATF7IP, MAPK1, LTBP4, ARRB1, FZD5, CSRP3, TAPBP, RXRA, FOXA2, IER3, SP1, KLHL21, KRT8, IGF2BP1, ZBTB16, ZNF91, NR3C1, TGFB1I1, ST6GAL1, BRMS1, TNFAIP3, PRKACA, EFNA3, CAMK2B, SOD1, TRAF3IP2, MED1, SFRP1, CDK9, SMARCA4, CALCA, BMP2, CAV1, STK11, IDH1, ADCYAP1, ADRM1, NUPR1, IFNAR1, PIWIL4, CXCR4, VDR, SNTA1, EGFL7, SMAD3, N4BP1, CYTL1, RET, PLA2G2A, RAF1, UTRN, PPARG, CCR1, GDF2, MECP2, NFYB, MED13L, VIPAS39, ESR1, ZBTB20, HNF4A, JAG2, PSMB9, RUVBL1, GRB10, NXF1, RC3H1, ZNF429, IL2, CNR1, ZNF254, NELFCD, MAPK9, INHA, MBD3, IL5, LRRC26, RIGI, BMPR2, GHSR, AEBP1, SP3, TWIST2, IL1RN, DLL4, PELP1, PSMC4, GRIP1, AFF4, ZNF708, DOCK8, PI3, RUNX2, DNAJA4, IFNG, MMP1, NOS2, ROCK2, DSC2, PPP1CA, EPO, PAF1, SATB2, FOXM1, CYLD, TPH2, MMP2, STAT5B, COPS8, RFXANK, EPAS1, IL6ST, HDAC2, PDPN, ING2, TLR4, WNT3A, FN1, ELF4, ERG, PLAG1, SPP1, CCKBR, NCOA1, ZMPSTE24, KSR1, ETV3, USP48, ROCK1, PBK, CREB1, F2, ANKH, GNA15, CR1, ESRP1, PLEC, SETX, BCL2L1, IL6, VGLL3, AFM, IL27RA, NFKBIA, VCAM1, TBK1, WWTR1, AHNAK, LIMS2, KRAS, SIN3B, NCF1, IL1A, CASZ1, SOX2, LIMS1, NMNAT1, HTATIP2, NUMB, RB1, ABL1, CAPNS1, AMD1, TRIM29, ITGBL1, CFB, FGFR2, CDKN1A, TMSB4X, POR, PTCH2, PSMB11, RPS3, ESRRA, C5AR1, AP1M1, TNF, OSMR, NTF4, EFNA5, NFE2L2, ARHGAP31, RORA, HUWE1, IL13, MAPK8, CTSG, HEXIM1, ITGAM, AKT1, LEPROTL1, MYD88, ERCC1, APC, PKIA, EIF2AK2, MBD5, ATF4, DYSF, LMNB1, MBNL3, ALDH1A2, KRT14, BRD2, HMG20A, CFD, MAPK14, THRB, NRBP2, AFF1, IL3, NRXN1, TREM1, CST5, MARK2, CSF2RB, CCR2, TPM3, CYP2J2, RELB, TNFRSF11B, ZNF431, IRF9, IL9R, SMARCB1, NEIL2, ADORA2A, NR1H4, ZIC2, CACNA1C, LGALS1, ELF5, FADD, RBPJ, KRT18, PRKCI, E2F1, CSF2, GRB2, CCN2, EIF2AK3, MET, OGA, LRRC32, PCBP1, PFN1, SCARB1, PRKCE, LIMA1, NELFE, PROC, GNRH1, ACSL4, STOX1, KITLG, ZFP36, HLX, PDLIM7, RASGRF1, HNRNPU, FOXO1, RNH1, MTPN, GPX6, CLTC, RTN4, ONECUT1, SIRT1, MAP2K1, MARCHF3, MLLT11, PSMB8, FGF10, PPARA, SHH, TNFSF11, KLF4, HDAC1, NEUROG1, TFF2, ZEB2, PTH1R, PRKAG3, CDH1, PRKCD, ATG16L1, GHR, F2R, SIN3A, SAMHD1, AGPAT1, SPI1, MKNK1, COMMD1, FOSL1, SPTAN1, CDKL2, S100A1, UFD1, MITF, KLF11, YAP1, CD40, MYOD1, DEK, TWIST1, ANGPTL3, S100P, ITGA11, IFI30, MYC, PLAU, MRTFA, CSF1R, FGF7, ISG15, TP53INP1, OTX2, NACA, GH1, WASF1, TGFB2, G3BP1, SMARCD3, STAT1, ZNF85, IGF2, ADORA3, ID2, YOD1, PHIP, TAF5, GCLC, MRTFB, ALYREF, PGR, KLF1, SYVN1, SRC, DRD1, BNIP3L, NOCT, ANXA1, STAT4, FAM168A, PSMC5, KDR, IKBKB, APOE, WNT1, TICAM1, DAB2IP, INHBA, IRF3, IL10, STC1, HNF1B, GRHL2, ULBP1, FGFR3, MYCBP, RIOX1, TRH, RXRB, IKBKG, CITED1, MSTN, BCAR3, IL25, IL11, SIRT6, NSD2, CX3CL1, BMP7, ESR2, ANGPT1, LLGL2, SOX1, SRRM1, DTX1, NR3C2, TFPI2, IFITM3, CLOCK, PTGES3, ZNF652, MEX3C, INHBE, LYN, EIF2B2, DKK2, IGF1, MGP, ZNF528, IGF2BP3, INS, PTK2, RIMS2, DKK1, IGF2R, ERBB2, TP73, MBD2, NRG1, RASSF1, JUNB, ELK1, NUDT21, MAFB, FOXO4, RUNX3, GFAP, ERAP1, CELA1, LATS1, ATF2, HOXA9, TRAF3, ERBB3, GCLM, HRAS, GPER1, TXN, BCL10, MUC1, CTNNB1, DKK3, PSEN1, IKBKE, NPM1, CFI, TNFSF10, TFAP4, LIF, ACTG1, GTF2B, HAS1, VHL, AQP1, S100A10, LGALS3, TBP, JUND, EIF4G2, ZMIZ2, HIF1A, IFIH1, STX3, NPHS2, STK3, HOXA10, CNTF, STAT5A, IL4, MAP2K4, HMGA1, ATN1, PTEN, DES, NKX2-3, SMAD7, SALL4, REL, CSF1, BRCA1, POLR2A, ZBED2, CLEC4M, CCDC22, ATF3, ABCB4, EGF, DDX4, DAZ2, NAP1L1, NR4A3, DICER1, BCL11B, ADAM10, TSC2, PTH, PRKDC, EGR1, EFNA4, C3AR1, SRSF6, HOXC8, TNIP1, FGF1, NHERF1, RBM5, USP19, EBI3, RNASEH2A, ALPL, ITGB3, FOXO3, TNFRSF8, IL15, AR, RAD51C, STK40, UTP3, GLI3, CUL1, EPSTI1, MYCN, EPB42, C1QA, SKIL, PTGER4, MAP3K8, SERTAD1, ELAVL1, LTBR, SRF, MIF, PTS, CREM, HIC1, H1-2, CYP1A1, ARF4, PTP4A1, LDLR, SETBP1, CTF1, SAFB, PNPT1, BRAF, HOXB4, EPHB1, UXT, KCTD11, HDAC6, NR4A1, FOSL2, SLC3A2, ETV4, TFAP2C, LY6E, CD99, FBXO32, NTRK2, PTGS2, MAVS, FTO, RUNX1T1, AMOT, SMAD4, S1PR3, CCN1, IRS1, ING4, JUN, GFI1, ERC1, NR1H3, CD200R1, IRAK1, NXF3, BDNF, STAT3, RBM3, POLR3G, IRF1, IFNA4, IGF1R, RAPGEF4, RCE1, COLQ, VCP, SNED1, ATE1, SRSF1, HMOX1, CD24, ZNF43, SATB1, C3, RORC, PSAP, PRL, SUMO3, SLC20A2, NLRX1, RSPO1, KLF2, AHR, CSF3, XRN2, ZFHX3, CXXC4, MACROH2A1, EGLN1, NCOR2, DIABLO, PSMB10, HNRNPA1, IL18, SGTA, VIPR2, SLC39A14, TRAF1, MAF1, ITGA6, MYB, TGM2, IL33, LEPROT, SUMO2, GNA14, MAP3K14, NEURL1, RAB27A, PRKAA1, HOXA4, LAMA4, BPIFB1, EZH2, NSD1, AMOTL2, NEDD9, PSMA2, RTKN, ETS1, TRIM24, PAX3, BHLHA15, SMARCA2, AKIRIN2, STAT6, ERCC3, NPLOC4, HSPA9, EFNA2, DMD, SEMA4D, TNFSF13B, ADGRG1, IGFBP4, HES3, RYBP, SOAT1, DNAJB6, CNDP2, ZKSCAN3, SLC25A4, BIRC3, DAB1, SLC13A1, MACROD1, TP63, CISH, BICC1, STUB1, USF2, PCGF2, CLEC4G, SRSF2, NR5A2, LDB1, SP110, PIK3C3, PPARD, MEF2D, GMNN, PLK1, YARS1, KLF3, MOG, IKZF1, GNAS, HAS2, CD40LG, TLR3, MAP3K3, SASH1, CDO1, MEF2A, IPMK, APP, FOS, FZD7, IL2RG, BIRC2, GLI1, INSR, KHDRBS1, TAB1, ZNF106, CEBPA, GNAQ, CCND1, GAS7, FGF2, SERPINC1, CSF2RA, ETV5, IRAK4, SNAI2, TBXT, ITGB1, IL1B, MMP12, PARPBP, WT1, IGFALS, EGFR, ERCC4, ITPRID2, FBXO42, CXCL12, SOX18, NCOA3, TAF4B, MAPT, MNT, TET2, MBD1, SETD2, CD70, PLN, S1PR1, ZNF24, LMO2, FASLG, FES, HOXA5, CEBPB, TGFA, MMP14, INHBC, GMNC, SOCS1, PML, OSM, IL7, BMP4, ITGA5, MIA, CCN5, BTK, AMOTL1, PRNP, LMNA, PDX1, SMPD3, TNFRSF13C, CDK2AP1, PSMD6, MAX, DDIT3, APOC1, POU5F1, IRF4, ADAMTS18, GNAI3, MEX3A, ECSIT, SFN, SMAD6, NR1H2, IFRD1, EIF4E, HOXD10, ENPP1, CREBBP, PPP3CA, PIK3R1, AGT, SPIB, IRF5, ETS2, GLI2, TGFB1, TRAF6, GATA6, PTPRS, PPP1R13L, JAK1, HOXA11, CD38, CASP8, PIK3CG, NFKB1, CLDN7, RASSF8, ZNF503, IL10RA, LATS2, CHUK, POU2AF1, PPP2R5C, YWHAB, GLIS2, SPR, KIT, FAM3B, NFYA, EPHA4, SNAI1, RELA, PIK3CA, PRKCQ, FAS, ADGRF5, MAP4K1, CXCL8, TFRC, NFAT5, SOX4, TNFRSF1A, DLC1, JAG1, BCL6, EPOR, MAPK3, BMP5, COL9A1, GDNF, CD44, CASR, MTBP, MS4A1, MAP2K7, RUNX1, ID3, MSX2, ACOX1
Column: elife-67776-fig3-data3.xls-DBA_duct_cluster_4_vs_1-2000-2020_QIAGEN_All_rights_reserved

Genes (308): TP73, THPO, SMARCA4, STAT3, LTBP4, PGR, EEF2K, OCLN, WNT5A, ETS1, FGF10, BDKRB1, NR2E1, RCE1, TRIM33, FBXO32, PPP3CA, BCL2L1, FOXA1, PRNP, KLF5, TFAP4, SERPIND1, KDM6A, CNDP2, TRIM59, KDM1A, SERPINF1, SMAD5, APC, ZNF382, OSM, MEOX2, CDR2, STING1, ZNF384, NR5A2, RET, AR, PPARG, NR1I3, TWIST1, ATP2B4, TCL1A, FZD9, FGFR2, FGF1, HRAS, CXCR4, SLC25A13, SRRM1, WWP1, MRTFA, MLLT11, BBC3, TFAP2A, F2R, ETV5, EIF2S1, HOXA10, KMT5A, AFM, MAP2K4, TTN, SALL4, NXF1, CD36, CXXC4, CD44, NFAT5, L3MBTL1, MN1, IL13, CD38, CCN5, CFTR, GCM1, CTDSPL2, CDX1, PDPN, CXCL12, SNCA, EGF, ITGBL1, HJV, TIMP1, SPP1, IRF2, MET, OGA, TCF7L2, TAL1, TFF2, CHADL, LEFTY2, MRTFB, TGFB1, ADAM17, HESX1, F7, IFNLR1, DDT, BCL2L12, NFKBIA, DUSP10, GDF15, HIF1A, KL, PKD1, MSLN, IL17RA, TMPRSS6, CEBPA, GH1, SYMPK, ADAMTS12, CCL11, MBNL3, IL11RA, GNA15, NEU3, PPARA, NR2F2, TDP2, NKX3-1, STAT5A, POLR2A, IL1B, MED28, PDX1, BMPR2, SMARCB1, RARB, PTHLH, EHMT1, IKBKB, CREB3, STIM1, GATA2, JUN, S100P, ACVR1, RAP1A, CBX5, TRPS1, FOS, RAC2, SMARCD1, TRPM7, PTK2, PRKDC, WSB1, IL6ST, EDN1, GALNT6, ATP8B1, CDKL2, CHTOP, H2AX, CDX2, NEDD9, PKD2, PCSK6, SRSF2, RBM3, TCF4, MT3, VCAM1, RARA, PTP4A1, HEYL, WDR77, CYP2J2, LHX1, CDK9, ALYREF, DNAJA4, ANGPT2, MAP2K1, ZIC1, ETV1, APOC1, FASLG, VHL, PPARD, RELB, ERBB2, CNR1, WNT1, RAB27A, NR3C1, ITGB8, SCX, ESR1, XRCC5, LEPR, IL6, CST5, NKX2-1, EZH2, MAP3K1, CTNNB1, HAS1, TRPC3, HOXA3, LMNB1, IL4, HEXIM1, PRL, EGFR, CSF3, WNT3A, MYB, STAT6, HNF1A, KMT2D, H1-10, ADRA1A, IKBKG, TRIM29, TCF3, BMP6, KHDRBS1, AGTR1, PAK2, ATF4, SDC2, JAG1, IL10RA, FANCC, TAF3, DMD, SIAH2, ERBB4, ALDH1A2, CHUK, ITGA5, NR1I2, FGF19, FGF8, MAP2K5, OLIG2, FUT8, PCBP1, ABCB11, PRKAG3, IL22, ZMIZ2, AMD1, IGF2BP3, CDH11, AKR1C3, PLA2G2A, RXRA, HNF4A, CREBBP, NOP58, FZD7, CHCHD2, CGA, GLI1, GPD1, CLEC11A, MECP2, HEPH, PTEN, HMGA1, CYP3A4, PRDM1, MAP3K13, TP53, IFNB1, JAK1, ZAP70, STK40, RXRG, TUBB3, CHRNA7, UPF2, APP, TGFBR2, PAX7, TP63, NR1H4, TNF, MUC5AC, TCF12, EP300, CHD8, HNF1B, MTPN, RELA, BMP2, NR3C2, IHH, CLDN7, TLR4, XRCC6, DSC2, MYOC, SUZ12, LPAR3, IL1A, TSC2, PIP5K1C, ABCA1, KRAS, BMP4
Column: elife-67776-fig3-data3.xls-duct_cluster_4-Dbmt1_Ly6d_vs_4-2000-2020_QIAGEN_All_rights_reserved

Genes (1005): IL10, NFAT5, RPL11, WBP2, IRF4, ZDHHC7, ATF4, TNF, ABCB4, LLGL2, FBXO32, NRF1, TNFSF10, IFI16, ATE1, SCML2, MSTN, PLK1, BRCA2, RER1, MAPK13, ID1, CASR, SNRPA, IL6ST, TNFAIP3, KLF3, PCLAF, RACGAP1, GALR2, CDH5, MSI2, PRL, ITGA5, SPON1, MMP14, TICAM1, HIF1A, ZFYVE16, FGF18, RPS27, ZIC5, CXXC4, NR3C1, FH, ECE2, MSX2, DDX5, NKX2-1, CAMK2B, APOE, TET2, NPM1, S1PR2, CYP1A1, ETV5, RTN1, ARHGAP31, GATA1, ECE1, NOTCH1, EFNA5, SIRT7, B2M, VNN1, SPAG6, EPCAM, UCHL1, ZBTB49, DRD2, FOXL2, RALB, GNA15, SHOX, AHCY, HTT, KAT2B, COMMD1, RAE1, APBA1, SAFB, FN1, LMNB1, VANGL1, CRTAP, XDH, NUPR1, H2AX, IL11, ALDH1A2, LTBR, RET, IKBKG, SALL2, ELF3, YARS1, MEX3A, BDNF, SVIL, CCNI, GCLM, HPSE, ANG, PGAM1, LIF, SLC29A1, C3, BRD2, POU2F2, TNFSF13B, TYMS, RAD23A, OGA, BRAT1, ZEB1, TRIM25, ITGB1, CABLES1, VTN, RHOB, OTX2, PRKAA1, NUP98, EIF2B2, KRT8, NUMB, CUL9, PAX3, PSEN1, PTH, CD24, KRAS, ELAC2, KITLG, FOLR1, CHD3, TIMP2, NOCT, HPGD, RGS2, FANCD2, IFRD1, F3, NTF4, DMD, HSPA9, NRG1, FADD, PPP5C, MAT1A, ZFHX3, MYCL, MAP3K1, TP63, MAPK10, TGFB2, HMG20A, STK3, SAFB2, CTSB, IER3, SIM1, EPAS1, JADE1, HMOX1, NEDD4, ACER3, BCL6, INHA, TOM1L1, FGF1, NCOA3, S100A8, ADAM10, ITM2C, DDX24, DLL4, CD44, YAP1, EGFR, NGB, CCND1, NLRX1, POU5F1, TTN, HIPK1, EDN1, JUN, PDX1, BAX, ATXN3, KCTD10, ITGA6, S100A9, ARNT2, FGF8, GATA6, MACROH2A1, NRXN1, RNF7, HM13, EEF1E1, IFNAR1, KDM5B, SETX, SUMO3, JAG1, PSAP, PRKCA, NELFCD, MCRS1, STEAP3, NR4A1, TXN, LETMD1, CST3, IFNG, ING3, LATS2, PSMB10, SIRT6, STAT5B, RASSF1, VCP, FBXL20, ATP7B, LASP1NB, LY6E, ARRB1, RNASEH2B, IFITM3, MAPK8IP3, ARMC10, JAK1, SETD2, MEX3C, NSA2, DDX53, TIMP4, AR, NEUROG3, TRNAU1AP, SPHK1, RFFL, RPL24, MAGEA4, NFKB2, TSC2, FGF10, SYNJ1, TRRAP, TP53, FOXM1, PPIA, STAT4, ZNF106, PRKCD, BRAF, HOXC8, GDNF, RASSF6, TAB1, RELB, FOXH1, TFPI, TLR4, SHC3, PPP3CA, MGP, ZBTB5, BCL2, PDE3A, EIF4E, FGF7, YBX3, ZDHHC2, IDE, PTGS2, CSF1R, BCAS2, PIP5K1A, NECAB3, TRAF3, DNMT1, ATF3, ACVR2B, FOXP3, TXNRD1, TRIM39, GPS2, CALCA, PIK3R1, TSG101, MYL2, FBXW7, FANK1, YY1, BCLAF1, TERT, KLF17, HRG, ZNF224, NMB, NRAS, PTS, NFATC3, BMP7, ELF4, HDAC3, LRRC4, RPS25, YBX1, TBP, ABL1, GMNN, HSF2, DNMT3B, MEF2A, FOXA3, FCGR1A, GSR, BACE2, DDB2, ADRA1B, MAPK14, PPARA, MLH1, DDX17, CEBPD, NCOR2, RNF126, ANXA1, LEPROT, PPM1D, ATF6, SRD5A1, ITGB4, RPTOR, H1-2, RPS6KB1, BCAR1, AKT2, MKNK1, NR1H3, NELFB, USP11, ZFP36, PTX3, SORCS1, RAF1, CLTC, MYD88, DIABLO, CCDC22, MAPK1, FHIT, JUND, INS, TCF4, MTOR, NINJ1, FMR1, DRD1, SP1, IL4, DAB2IP, FOXO3, TAF4B, TRPC4AP, FOSL2, PPP3CB, WDR13, NFYA, NR3C2, ING4, RPS6KA4, FGFR3, F2R, PFKP, GNL3, DUOX2, CLDN7, CDK9, IL2, KLC1, SPR, REV3L, NSD2, NECTIN3, NLRP12, VIP, TTC5, PNPT1, APBA2, PSMB9, TSPYL2, PARP14, PLG, BCL2L12, LEF1, AKT1, TRAF3IP2, COL18A1, CCNG1, LTBP4, CELA1, VDR, SAMHD1, PRKAA2, PTEN, ACKR3, SMARCA4, NGF, STAT6, MYC, GAB2, HBEGF, NASP, RNF34, FAM3B, POR, USP42, TGFB1I1, ERBB3, ARF6, TIMP1, ING2, CREB1, HSPA5, SHH, SMAD7, S1PR3, ROR1, TLR7, ZBTB7C, QPCT, IRF6, DTX1, GNB2, CASZ1, CDC7, SRD5A2, CALHM1, PAK3, DKK1, IL1B, SELP, CD28, PAF1, GNA14, REL, SPRY2, ATP8A2, NELFE, GNAT3, TGFBR2, PSENEN, NFIC, SENP5, NFKBIB, CDK5, HEXIM1, ATP13A2, KRIT1, NCOA1, CRB2, ING5, IDH2, RANBP10, SMAD3, GTF2B, BTK, GNRH1, TOP1, ID3, NEDD9, MLXIPL, PSMB11, DOHH, VHL, ZMAT3, NR1I3, HOXB13, IGF2BP1, AMD1, MRTFA, PLAGL1, MTPN, APH1B, MAP3K8, THRA, ATM, RORA, SNAI1, HOXA4, TFAP2A, TPM3, SERPINF1, FBXL2, IL6, NFATC2, EFNA3, TLR3, YEATS4, SOD1, IL5, HNF1B, IGFBP5, STAT3, ENTPD7, KLF2, TP73, ERBB2, NDUFS1, SLC11A2, MRTFB, GAST, MAPT, ITM2B, PTK2, VCAN, CST5, SOX5, DES, CAMK4, PAK1, DNASE2, FGF2, CLUH, IPMK, SREBF1, SYVN1, SUMO2, SPHK2, FAAH, ADAMTS18, APP, MYCN, CDX2, RPL7A, ACVR1, ATN1, PSMB8, NEK7, P2RY2, FBXL12, FOS, DEK, TAGLN, S100P, MTBP, TAF5, CISH, CCN5, IL13, PCBP4, DNASE1L3, JUNB, PLAC8, HRAS, EGLN1, VEGFB, TFAP2C, ETS2, MACROD1, HSPA6, HIF1AN, POLDIP3, BIN1, PICALM, CLEC4G, RNF2, EIF5A, FOXA2, FOXJ1, ANXA2, F2, ARNT, PROC, RTN2, SNAI2, PRKCB, STUB1, FGFR2, OSM, TERF2, NKX3-1, WWOX, MAP3K3, CALCR, BPIFB1, TFAP4, ELK1, HCAR1, AFP, CHRNA7, CD40, CHEK2, ANO1, RPS6, ARF3, CX3CR1, CTSG, HNRNPA2B1, BUB3, FUZ, FOSL1, RNASEL, PDZD2, IDH1, EGR1, CGGBP1, EIF2AK2, GDF2, DHX8, DNAJB6, LDLR, GADD45B, SFRP1, DDIT3, MXD1, ANGPT2, STIM1, NUMBL, LEP, TAPBP, LATS1, BLNK, CEBPA, RIGI, NR1I2, JDP2, SFTPC, GSAP, BCAR3, ANGPTL3, MAP3K5, NKX2-3, DYSF, NELFA, EP300, BDKRB2, TGFB1, FAM168A, GAS2L3, HUWE1, RASGRF1, SPRR2B, CYB5R4, TWIST2, CSNK2A1, LRP6, SRF, AGT, MYOD1, GTSE1, LGALS3, ADNP, MEF2D, KRT18, CLU, RCE1, POLR2A, FKBPL, ZFPM1, SLC8A1, FXYD1, CCT5, MAP2K7, SOX6, PF4, PCM1, MAP2K1, NBN, AP1M1, LYN, CAV1, CX3CL1, ERG, RXRG, CD38, TFRC, NR1H4, FRAT1, GPER1, FFAR3, ZBTB16, AFF4, CDKN1A, TCF3, RPL23, DDX20, UBE4B, MYO1C, SLC13A1, EPHB1, OSMR, PNN, MMP12, ZDHHC21, EDIL3, POLR3G, CYTL1, ING1, ELAVL1, RTN4, C5, HGF, PLN, IGFALS, BORCS8-MEF2B, PCBD1, RC3H1, ABCA7, MAGED1, HTATIP2, SRSF3, AK1, TREM1, WNT3A, ZBTB7A, DMTF1, RXRB, CSF2RB, HSF1, NFKB1, RELA, CXCL12, TGFA, CSF1, FOXD3, PRKAG3, NCF1, WEE1, ADRM1, SIX5, EPO, SOX4, UBE2E1, ID2, MVK, SDC2, ANXA5, FZD5, CHRNA3, ERBB4, SMPD3, PAWR, MBTD1, SGTA, RECK, FAS, DACH1, CDX1, MAP2K4, HNF1A, CDT1, H2AZ1, TRH, KDM6A, MAPK8, GSK3B, WNT1, AGTR1, TOM1, GLI1, APC, TWIST1, ZMPSTE24, GFI1, MED12, PBRM1, PEX2, DUSP1, HOXA5, AGER, PLA2G4A, PRLR, ROCK1, XRCC5, CLN5, DDIAS, SYMPK, CHD4, RALA, UBA1, ECSIT, GRK5, POU2F1, IRF3, TNFSF11, SOX2, NSD1, INHBE, IGF1R, RND2, KDM1A, PTPN11, COL1A1, LARP1, OGT, ACOX1, CAMK2G, MTHFR, TUBB1, DOT1L, HOXD10, HOXA10, NQO1, CEBPB, EPB42, EFNA4, NR5A2, TPPP2, CDO1, CXCR4, APH1A, IL1A, HOXA11, CDH1, CCR1, CSF3, BIRC3, DAPK2, SIRT1, CTNNB1, SPDEF, DPH5, HDAC2, SCX, GH1, RICTOR, CTCF, GMNC, RRP1B, SPRR3, ULK4, ZNF366, PML, MED28, TFDP1, RBPJ, LEPROTL1, NCOA4, CAMK2N2, ADGRG1, BHLHA15, THG1L, THRB, BNIP3L, CIP2A, CSF2, CLCA2, UCP1, PKNOX2, USP28, NTRK2, TPH2, TERF1, PTP4A1, LMO2, EIF2AK3, PKD1, GHR, SAV1, ABCA2, IFNA4, NGFR, IGF2, STAT1, TSC1, RASSF3, RPS27L, IKBKE, PPARGC1A, ARCN1, BMP2, TP53INP1, PARP1, ZBTB8A, PGR, BATF2, CREBBP, KHDRBS2, ACO1, IKBKB, IRAK4, RTN3, ZBED1, GADD45A, RFX3, TCF7L2, USP19, GNAQ, DNAH5, CGA, IGF1, HOXA9, PPARG, KLF11, HOXC9, CCR2, LMNA, GNL2, MYB, SMARCB1, COLQ, KLF4, NAT8, CSF2RA, MITF, TOP3A, CD40LG, SERPINB5, MAFG, POLG, RPS6KB2, MMP1, LDB1, EIF4G2, EIF4B, MET, RNF181, CNTNAP1, NAP1L1, SUPT5H, SLC9A3, CXXC1, MECOM, MAPK3, PEBP4, SPTAN1, STMN2, CHUK, SKIL, ICMT, IL3, NXF3, CLK1, WDTC1, SNCAIP, JAK2, S100B, VANGL2, ERCC1, CCN2, SRC, EBF4, PSEN2, CTSV, ADCYAP1, PRKCE, AHR, PPM1A, N4BP1, GATA5, HNF4A, GCLC, SLC9A6, NFKBIA, SERPINC1, PYHIN1, IREB2, EPSTI1, SORL1, CLK4, ARHGAP1, NCSTN, SPP1, TNFRSF8, FOXO1, ESR2, NTRK1, IL10RA, EGF, ESR1, AATF, CDK19, NKIRAS1, MAP2K6, EZH2, RXRA, INSR, MDC1, BLM, SP3, SMAD4, SQSTM1, CLDN6, ESRRA, SRSF1, NR2E1, HMGA1, MED13L, MAPK9, SMARCA1, NFE2L2, HDAC8, RPS15, TRIM24, COL9A1, TUBB3, SCGN, MELK, WT1
Column: elife-67776-fig2-figsupp3-data3.xls-DBA_duct_cluster_3_vs_4-2000-2020_QIAGEN_All_rights_reserved
Caption: structure, and force generation may be important for pancreatobiliary cell function and maintenance (Figure **3**)  Ingenuity pathways analysis upstream regulator analysis comparing duct cluster 3 vs. 4

Paper: PMC8184217 (part 4 of 4)
